Paper: PMC5722201 (part 1 of 14)
Source: Rummagene, which extracts columns of genes from supplementary tables. Genes are given as human symbols even where the study used another organism, and not in the table's order.

Column: NIHMS74480-supplement-Supplementary_Dataset_4.xlsx-S1_HCC-1_coding_SNVs-Gene_name
Caption: in agreement with published mutational burdens for HCC and CC tumours42,45 (Supplementary Fig. 6b, **Supplementary Dataset 4**)
Genes (116): ACAN, ADGRL3, AGAP9, ALDH5A1, ALPP, ANAPC1, ANKRD36, ANKRD36C, AQP12A, ARHGEF17, ARHGEF18, ARID3B, ARMCX4, ASPRV1, ATF5, ATM, C8orf44-SGK3, CDC42EP1, CDHR5, CFAP45, CFAP46, CLCNKB, CLEC18C, CNTNAP3, CNTNAP3B, COL18A1, CROCC, CTNNB1, DRGX, EPB41L5, ERICH6B, EVC2, FAM120B, FAM47C, FAP, FCRL4, FLG, FOLH1, FRG2B, GOLGA6L2, GOLGA8A, HDAC6, HECTD2, HERC2, HS6ST1, HYDIN, IRF5, KBTBD6, KRTAP10-4, KRTAP4-8, KRTAP9-1, LNP1, LRRC37A2, MADCAM1, MAGEC1, MLH3, MROH5, MUC12, MUC4, MUC5AC, MYADML2, NACAD, NBPF1, NFATC3, NLRP6, NPIPB4, OR11H1, OR11H12, OR14A16, OVGP1, PCDHGA2, PLCL2, PLEKHG6, POTED, POTEE, PPIP5K1, PRB2, PRDM9, PRR21, RAPGEF1, RASA4B, RGPD3, RIMBP3B, RIMBP3C, ROBO3, SLC35G6, SLC9A4, SSBP3, STAB1, STEAP1, TAF6, TFAP4, THAP12, TRO, TROAP, TSNARE1, TXNDC2, USP17L11, USP17L19, USP17L3, VCF2, VCX3A, VCX3B, VN1R4, WDR89, ZNF112, ZNF208, ZNF417, ZNF429, ZNF611, ZNF705A, ZNF705D, ZNF729, ZNF74, ZNF93, ZNF98

Column: NIHMS74480-supplement-Supplementary_Dataset_4.xlsx-S2_HCC-1_coding_Indels-Gene_name
Caption: in agreement with published mutational burdens for HCC and CC tumours42,45 (Supplementary Fig. 6b, **Supplementary Dataset 4**)
Genes (19): ANKRD30B, ASMTL, ATXN1, BAG4, CAMKK2, DPY19L1, ENAH, HBZ, MED15, MST1, NUDT17, PIWIL3, POLR1G, PRDM2, SMPD1, TBP, TRAK1, ZC3H3, ZFHX3

Column: NIHMS74480-supplement-Supplementary_Dataset_4.xlsx-S3_HCC-3_coding_SNVs-Gene_name
Caption: in agreement with published mutational burdens for HCC and CC tumours42,45 (Supplementary Fig. 6b, **Supplementary Dataset 4**)
Genes (126): ACAN, ACSM2B, ADAMTS7, ADGRL1, ANKLE1, ANKRD30B, ANKRD36, APOL1, AQP12A, ARID1A, ARID2, ARSA, ATF5, ATP2B2, CACNA1C, CCDC40, CD209, CDC42EP1, CELSR2, CLEC18C, CLEC4M, CNTNAP3, CNTNAP3B, COX7A1, CPZ, CSF2RB, CSPG4, CYP2A13, ERC1, ERCC6, ERICH1, FGA, FOLH1, FUT3, GOLGA6L2, GOLGA6L4, GOLGA8A, GOLGA8B, GOLGA8R, GPR18, HAVCR1, HERC2, HLA-DRB1, HPX, HRNR, HYDIN, IVL, KBTBD6, KIT, KRT3, KRTAP10-5, KRTAP10-6, LAMB2, LGALS9B, LRRC37A2, LRRC37B, MADCAM1, MAK, MROH5, MUC12, MUC4, MUC5B, MUC6, NACAD, NASP, NBPF3, NBPF4, NF1, NUTM2F, OBSL1, OGN, OR2T3, OR2T5, OR51D1, OTOP1, PACS1, PAGE1, PCSK7, PDE4DIP, POLE, POTEH, PPAN-P2RY11, PRAMEF33, PRB2, PRDM9, PRR12, PRR21, RASA4B, RFPL3, RGPD1, RGPD2, RGPD3, RGPD6, RHPN2, RIMBP3C, RP1L1, RUFY4, SAA1, SDHA, SLC38A10, SPATA31C1, SRRM1, SUN1, SYNDIG1L, TFAP4, THRAP3, TMEM131L, TNRC6A, TPTE2, TREML2, TREML4, TRIM37, TYW1, UGT3A1, USH2A, USP17L11, USP17L3, VN1R4, WASHC1, ZAN, ZNF324B, ZNF43, ZNF479, ZNF729, ZNF83, ZYX

Column: NIHMS74480-supplement-Supplementary_Dataset_4.xlsx-S4_HCC-3_coding_Indels-Gene_name
Caption: in agreement with published mutational burdens for HCC and CC tumours42,45 (Supplementary Fig. 6b, **Supplementary Dataset 4**)
Genes (33): AMY2B, ANKRD30B, ATXN1, C15orf40, CNOT1, CSF1R, CUL3, ERAP1, ERCC2, GFRA1, KIAA0040, KRTAP4-3, MSH3, PCLO, PRB2, PRKRA, PTPRD, RSPH6A, SIRPB1, SLC25A1, SMARCA2, SMIM22, SNF8, SYCP2, TBP, TIGD1, TMEM265, TMOD3, TP63, TRAK1, TVP23C, WDCP, ZBTB47

Column: NIHMS74480-supplement-Supplementary_Dataset_4.xlsx-S5_CHC-1_coding_SNVs-Gene_name
Caption: in agreement with published mutational burdens for HCC and CC tumours42,45 (Supplementary Fig. 6b, **Supplementary Dataset 4**)
Genes (101): ABI3BP, ABO, ACIN1, ACSS2, ADAM21, ADGRE1, AICDA, ANKRD36, ANKRD36B, ANKRD36C, ARFGEF2, AUTS2, BLK, C8orf58, CCDC74B, CDC25B, CDC42EP1, CDHR5, CIMAP1D, CR1, CROCC, CSF1R, CSMD2, DMKN, FAM47C, FOLH1, FOXD4L1, FRG2B, GOLGA6L2, GOLGA6L4, GPR65, GPRIN1, HAVCR1, HEPH, HRNR, HS6ST1, HYDIN, IL10RA, KCTD1, KRAS, KRTAP10-2, KRTAP10-5, KRTAP4-8, LAMC3, LRRC37A2, MET, MST1, MUC12, MUC16, MUC4, MUL1, MYH11, NASP, NDUFA10, OR14A16, OR2T3, OR6C68, OR9I1, PABPC3, PADI1, PDE4DIP, PLA2G4E, POTED, PRB2, PRDM9, PRR21, RAB27B, RASA4, RBBP8, RFPL2, RHPN2, RTP5, RUBCN, RYR1, SAMD8, SERPINA1, SLC4A2, SLFNL1, SMAD4, SPAG11B, SPANXA1, SRRM1, STARD9, STEAP1, TGM3, TGOLN2, TNRC6A, TPRX1, TRIM49C, TUBB8, USP17L10, VCX3A, VPS35L, ZNF417, ZNF43, ZNF528, ZNF717, ZNF721, ZNF729, ZNF835, ZNF92

Column: NIHMS74480-supplement-Supplementary_Dataset_4.xlsx-S6_CHC-1_coding_Indels-Gene_name
Caption: in agreement with published mutational burdens for HCC and CC tumours42,45 (Supplementary Fig. 6b, **Supplementary Dataset 4**)
Genes (16): ADAM21, ANKRD30B, ATN1, DHRS12, HBZ, INF2, KRTAP5-5, MED15, MST1, PELP1, POLR1G, PRG4, SIRPB1, SMARCA2, TRAK1, TRPM4

Column: NIHMS74480-supplement-Supplementary_Dataset_4.xlsx-S7_CHC-2_coding_SNVs-Gene_name
Caption: in agreement with published mutational burdens for HCC and CC tumours42,45 (Supplementary Fig. 6b, **Supplementary Dataset 4**)
Genes (133): ACSM2A, AFF2, AHNAK2, ANAPC1, ANKRD30B, ANKRD36, ARMC6, ASNS, ATR, B3GNT3, BPTF, BRINP1, C22orf42, CCDC74B, CEL, CGREF1, CPAMD8, CPXM1, CR1, CTAGE4, CTAGE9, CYP2A13, CYP2A6, CYP4A11, DIS3L2, DMKN, DMXL1, DSPP, DTX2, ERICH6B, FANCF, FCGR3A, FGFR3, FNDC1, FOXO3, GGTLC1, GOLGA6L2, GOLGA8A, GOLGA8N, GOLGA8O, GOLGA8R, GPAT2, HAVCR1, HERC2, HRCT1, HRNR, HSPH1, HYDIN, IVL, KBTBD6, KCNK5, KMT2B, KRT18, KRT38, KRTAP10-5, KRTAP4-3, KRTAP5-5, LEFTY2, LTBP4, MAGEC1, MAMDC4, MPHOSPH8, MRGPRX3, MRPL20, MST1, MUC12, MUC4, MYBPC3, NACAD, NBEA, NBPF1, NBPF3, NBPF4, NFE2L2, NOX4, NPIPB11, NUTM2F, OR10G7, OR11H12, OR1S1, OR2T3, OR4X1, OR52N2, PDE4DIP, PHLDB1, POTED, PRAMEF1, PRAMEF10, PRAMEF11, PRAMEF14, PRAMEF15, PRAMEF19, PRAMEF2, PRAMEF27, PRAMEF4, PRAMEF7, PRP4K, PRR21, RGPD3, RHPN2, RLIM, RP1L1, RUBCN, RYR1, SAP130, SLC13A1, SPATA31C1, SPATA31C2, STXBP5L, SUPT20HL1, TARBP1, TAS2R43, THAP12, TIGD4, TREML2, TREML4, TUBB8, TYW1, UGT3A1, USP17L11, USP17L19, USP17L25, VCX3A, VHL, VN1R4, XIRP2, XKRX, ZAN, ZNF181, ZNF347, ZNF429, ZNF705D, ZNF98

Column: NIHMS74480-supplement-Supplementary_Dataset_4.xlsx-S8_CHC-2_coding_Indels-Gene_name
Caption: in agreement with published mutational burdens for HCC and CC tumours42,45 (Supplementary Fig. 6b, **Supplementary Dataset 4**)
Genes (25): AGAP6, ANKRD30B, ASCL1, ATN1, C15orf40, CAMKK2, CARD10, CNOT1, DIAPH1, DMKN, HYDIN, INF2, KRTAP4-3, MSH3, MST1, NUDT17, POLG, POLR1G, RRP36, SAMD11, SMPD1, SP9, TBP, THAP11, TP53

Column: NIHMS74480-supplement-Supplementary_Dataset_4.xlsx-S9_CC-1_coding_SNVs-Gene_name
Caption: in agreement with published mutational burdens for HCC and CC tumours42,45 (Supplementary Fig. 6b, **Supplementary Dataset 4**)
Genes (171): ABCA1, ADAM21, AGAP4, AHCTF1, AHNAK2, AKAP1, AKR1C2, ALDH1L2, ANAPC1, ANKRD36, APOL1, AQP12B, ARHGAP40, ARID1A, ARRDC1, BARD1, CCDC134, CCDC9B, CDC42EP1, CDH4, CDHR5, CEACAM5, CHEK2, CNTNAP3, CNTNAP3B, CPNE1, CPNE9, CPZ, CR1, CROCC, CSPG4, CTAGE4, CYP11B1, DCAF8L1, DNAH3, DNAH7, DSPP, EGLN2, EML5, ERICH6B, FAT4, FBXW8, GAL3ST4, GOLGA6L2, GOLGA8A, GOLGA8B, GRAMD4, GRIK4, GRIN2A, HAVCR1, HCAR3, HEPHL1, HERC2, HPX, HS6ST1, HTR6, HYDIN, IL27RA, IRF6, ITPR3, KBTBD6, KBTBD7, KCNG1, KCNJ12, KIF25, KMT2B, KRAS, KRT82, KRTAP10-5, LGALS9B, LIAT1, LILRB2, LNP1, LRTOMT, MADCAM1, MAGEC1, MAP2K7, MCF2L, MCM2, MDC1, MEF2A, MICAL2, MON1A, MST1, MTNR1B, MUC12, MUC4, MUC6, MYLK, NALCN, NAV3, NF1, NPHS1, NPIPB8, NPIPB9, NPTN, NXPH4, OBP2B, OGA, OPN1SW, OR14A16, OR1S1, OR2M7, OR51A4, PANX2, PCDHA13, PERM1, PITHD1, PIWIL1, PKHD1L1, POTED, PRAMEF15, PRAMEF19, PRAMEF4, PRB2, PRDM12, PRG4, PRMT8, PRR21, RANBP3, RBM28, RFTN1, RNF20, RP1L1, RPS6KC1, RRM1, SDF4, SDHA, SEPTIN9, SLC9B2, SMOX, SMPD2, SOBP, SPATA31C1, SPATA31C2, SRMS, SSBP3, STARD8, SYNE1, TCAF2, TCHH, TECTA, TEP1, TOR2A, TPRX1, TREML2, TRIM73, TROAP, TSKS, TTN, TUBB8, UBE4B, UFSP2, UNC13D, VCX3B, VN1R4, WASHC2C, ZAN, ZNF283, ZNF429, ZNF43, ZNF486, ZNF555, ZNF626, ZNF716, ZNF726, ZNF853, ZNF880, ZNF91, ZNF93, ZNF99

Column: NIHMS74480-supplement-Supplementary_Dataset_4.xlsx-S10_CC-1_coding_Indels-Gene_name
Caption: in agreement with published mutational burdens for HCC and CC tumours42,45 (Supplementary Fig. 6b, **Supplementary Dataset 4**)
Genes (181): ABCA12, ACVR2A, ADAM21, ADNP, AGAP4, ARHGAP5, ARID1A, ATAD1, ATAD2, ATXN1, ATXN2L, BACE2, BCAS3, BICRA, BRD3, C10orf120, C15orf40, C6orf89, CAPN3, CCDC30, CCDC43, CDH10, CEL, CEP290, CHD7, CHRNA7, CKAP5, CNOT1, COBLL1, COXFA4L3, CYP2C9, CYTH3, DAZAP1, DDX60L, DIDO1, DNA2, DOCK10, DOCK2, DOCK3, DYNC1I2, E2F4, ECSIT, EIF2B3, EPHA5, FAM111B, FAS, FBXL19, FBXL3, FBXW4, FEM1C, FGFRL1, FLT4, FNDC4, FSCB, G2E3, GABRG1, GAD2, GBE1, GBP3, GPAM, HNRNPDL, HYDIN, ICAM3, ICAM4, INF2, INTS12, ITGA7, ITSN1, JAK1, JARID2, JUNB, KANSL1, KCTD16, KIF7, KMT2C, KRTAP4-3, LMAN1, LSR, LYST, MACO1, MAPRE3, MBD6, MED15, MEGF8, MEX3A, MIS18BP1, MMS22L, MSH3, MTMR9, MUC16, MUC5AC, MUC5B, MYL1, NBEAL1, NDUFC2-KCTD14, NEMF, NHLRC3, NKD2, NKTR, NLK, NRXN2, NSD3, NUDT17, OR4Q3, OR6C75, OR7E24, OTOP2, OVGP1, PADI4, PASK, PATZ1, PCDHGA10, PLEKHA6, PRDM2, PRKDC, PRR12, PRTG, PSD3, PTPN21, PWWP2B, RBBP8, RBM15, RBM6, RCOR2, RGS12, RGS9BP, RIMBP3C, ROBO1, ROBO2, ROM1, RPL22, RTKN2, RTN3, SALL4, SAMD11, SENP7, SETD1B, SETDB1, SLC23A2, SLCO2A1, SMNDC1, SMPD1, SMTN, SPINK5, SPOUT1, SREK1IP1, SRP14, SRPRA, SRRT, SSBP4, SUCO, SZT2, TAF1B, TBP, TCERG1, TEAD2, THAP5, TMA16, TNKS, TNRC6B, TRAK1, TTK, TUT7, UBE4B, USF3, VPS13A, VPS9D1, WASF3, WDR59, WDR87, WDTC1, WNT16, XPOT, ZBED11, ZFR, ZMYM3, ZNF236, ZNF28, ZNF382, ZNF687, ZNF793

Column: NIHMS74480-supplement-Supplementary_Dataset_4.xlsx-S11_CC-2_coding_SNVs-Gene_name
Caption: in agreement with published mutational burdens for HCC and CC tumours42,45 (Supplementary Fig. 6b, **Supplementary Dataset 4**)
Genes (128): ACSM2A, ADGRA3, AGAP9, AHNAK2, ANAPC1, ANKRD36, ANKRD36C, ARSA, ATF5, ATOSA, BMS1, C9, CCDC82, CDC42EP1, CDH1, CIMAP1D, CLYBL, CNTNAP3, CNTNAP3B, COL21A1, CROCC, CSPG4, CYP4Z1, DDT, DNASE1L2, DSPP, FANCF, FES, FNDC1, FOXO3, FUT3, GJA1, GOLGA6L2, GOLGA6L4, GOLGA8A, GOLGA8B, GOLGA8N, GOLGA8O, GOLGA8R, GPAT2, HAGH, HECW1, HERC2, HRNR, HS6ST1, HYDIN, IFITM3, IGLON5, IQGAP1, KBTBD6, KMT2A, KMT2C, KRT1, KRTAP10-5, KRTAP5-1, LIAT1, LNP1, MAGEC1, METTL2B, MLH1, MUC12, MUC4, MUC5B, NASP, OR10G7, OR1S1, OR2T29, OVGP1, PAGE1, PARP4, PAX8, PCDHA9, PDE4DIP, PIGK, PKNOX1, PNRC2, POTED, POTEE, POTEF, POTEG, POTEH, PPARGC1A, PRAMEF10, PRR21, PTPRS, RASA4B, RBM11, RGPD2, RGPD3, RIMBP3C, RLIM, RNF207, SDHA, SIRPA, SIX6, SLC16A7, SPATA31C1, SPDYE6, SPN, SPRR3, SSBP3, SVIL, TEKT4, TNRC18, TRIO, TRIOBP, TROAP, TUBB8, UBE2NL, ULBP2, USH2A, USP17L11, USP17L3, UXS1, VCF2, VCX3A, VCX3B, WBP2NL, ZAN, ZMYND15, ZNF208, ZNF417, ZNF43, ZNF676, ZNF678, ZNF705A, ZNF98, ZSCAN5A

Column: NIHMS74480-supplement-Supplementary_Dataset_4.xlsx-S12_CC-2_coding_Indels-Gene_name
Caption: in agreement with published mutational burdens for HCC and CC tumours42,45 (Supplementary Fig. 6b, **Supplementary Dataset 4**)
Genes (13): ANKRD30B, ARID1B, ATXN1, CNOT1, GJA1, GOLGA8H, PLBD1, RIMBP3C, SMARCA2, SOX17, TBP, TEKTL1, TRAK1

Column: NIHMS74480-supplement-Supplementary_Dataset_4.xlsx-S13_CC-3_coding_SNVs-Gene_name
Caption: in agreement with published mutational burdens for HCC and CC tumours42,45 (Supplementary Fig. 6b, **Supplementary Dataset 4**)
Genes (110): ABCC11, ACSM2A, ANKRD30B, ANKRD36B, ANKRD36C, ANKRD62, APOL1, ARHGEF5, ARSA, ATP1A3, C22orf31, CD8B, CEL, CEP295, CGREF1, CLCN1, CNTNAP3, CNTNAP3B, COL18A1, CPAMD8, CR1, CSPG4, CTAGE4, CTAGE9, FRG2B, GBP1, GGT1, GGTLC2, GLI3, GOLGA8A, GOLGA8B, GPAT2, GPRC5C, HERC2, HRCT1, HRNR, HS6ST1, HTRA2, IL20RA, INTU, IVL, KIAA1671, KMT2C, KRT1, KRTAP10-5, LDB3, LGALS9B, LIAT1, LRRC37A2, LRRC37A3, LRRC37B, MADCAM1, MOV10, MROH5, MSR1, MST1, MUC12, MUC4, MUC5AC, MUC5B, NACAD, NASP, NPIPB11, NPIPB4, NUTM2B, NUTM2F, OBP2B, OPRM1, OVOL1, PABPC3, PAGE1, PDE11A, PDE4DIP, PILRB, PLIN4, POLE, POTED, POTEJ, PPIC, PRAMEF10, PRMT8, PRR21, RIMBP3C, RNASE2, RP1L1, RSPH10B2, RTP5, SGPL1, SIGLEC12, SPATA3, SPDYE2, SPDYE6, TBC1D2B, TNRC6A, TPTE2, TREML2, TREML4, TUBA4A, TUBB8, USP17L3, USP43, VCF2, VN1R4, VWF, WASHC1, ZAN, ZNF208, ZNF43, ZNF587, ZNF799

Column: NIHMS74480-supplement-Supplementary_Dataset_4.xlsx-S14_CC-3_coding_Indels-Gene_name
Caption: in agreement with published mutational burdens for HCC and CC tumours42,45 (Supplementary Fig. 6b, **Supplementary Dataset 4**)
Genes (16): ANKRD30B, AR, ATN1, ATXN1, C15orf40, GJA1, HBZ, KRT10, MDN1, POLR1G, PRSS50, RAD18, TBP, THAP11, VEZF1, VSIG10

Column: NIHMS74480-supplement-Supplementary_Dataset_4.xlsx-S15_S8_Detailed_mutation_FIg_5g-Gene_name
Caption: in agreement with published mutational burdens for HCC and CC tumours42,45 (Supplementary Fig. 6b, **Supplementary Dataset 4**)
Genes (28): ACVR2A, AR, ARID1A, ARID1B, ARID2, ATM, ATR, BPTF, CDH1, CTNNB1, E2F4, GJA1, GPRIN1, JAK1, KRAS, MET, MLH1, MST1, MUC5B, NF1, OTOP1, PCDHA13, PRKDC, PTPRS, SLC4A2, SMARCA2, TP53, VSIG10

Column: NIHMS74480-supplement-Supplementary_Dataset_2.xlsx-S1_Gene_signatures_List-ranked_gene_list; NIHMS74480-supplement-Supplementary_Dataset_3.xlsx-S1_Gene_sets_full_List-ranked_gene_list
Caption: lines and their corresponding parental tissues against 159 published cancer gene-sets (Fig. 3d and **Supplementary Datasets 2**)
Genes (152): AASS, ABCB1, ACSL1, ACSL5, AGA, ALDH2, ANXA1, ATP2B1, ATP6V0E1, ATRX, AURKA, AZGP1, BCL6, BCS1L, BTN3A2, C4BPB, CCDC170, CCL28, CCN2, CD14, CD63, CDC25C, CDCA3, CDH3, CES1, CETN2, CFD, CORIN, CPD, CRISP2, CRP, CSE1L, CSF1R, CSF3R, CSK, CTBP2, CTSE, CYBA, CYP1A2, CYP26A1, CYP2B6, DAB2, DBP, DDR1, DDR2, DDX17, DDX39B, DGKA, DKK1, EDNRB, EIF4A1, ELL2, ENPP2, ENTREP1, EPHX2, FASLG, FMO3, FOXA1, FZD5, GALNT6, GLRA2, GLUL, GOLGA3, GPI, GRK5, H2BC21, HAT1, HLA-B, HNF1A, HPGD, HSPA1A, IGF1, IGFBP4, IL12B, INSIG1, IRS1, ITGB1, JAK1, KDELR3, KIAA0319L, KLB, KRT19, KYAT1, LBP, LCK, LCN2, LIMCH1, LURAP1L, LYRM9, MLF1, MME, MMP1, MTHFD1, NCALD, NKD1, NRK, NUDT7, PAPSS2, PEX11A, PFKFB1, PGRMC1, PIEZO1, PMP22, POLR2E, POR, PPA2, PPT1, PRKG2, PTP4A1, RAPGEF2, RASSF6, REEP5, REG1A, RGN, RGS16, RHBDF2, RHOA, RNF182, RPL13, RPS6KC1, S100A9, SERPINF1, SERPINF2, SLC12A2, SLC16A10, SLC27A5, SLC36A1, SLC39A6, SLC6A12, SLCO1B3, SPATA31A7, SSTR4, TAGLN2, TBCE, TGFA, THEMIS2, TM4SF4, TMEM86B, TMPRSS4, TNS1, TPD52L1, TPM2, TTC9, UGT2B7, VEZF1, VGLL1, WDFY1, WEE1, YES1, YY1AP1, ZC3H14, ZCCHC24

Column: NIHMS74480-supplement-Supplementary_Dataset_2.xlsx-S1_Gene_signatures_List-Unnamed_4; NIHMS74480-supplement-Supplementary_Dataset_3.xlsx-S1_Gene_sets_full_List-Unnamed_4
Caption: lines and their corresponding parental tissues against 159 published cancer gene-sets (Fig. 3d and **Supplementary Datasets 2**)
Genes (154): ADH4, AGXT, ALAD, ANXA5, APCS, APOC4, ARFGEF2, ASNS, ATXN10, AURKB, AXIN2, BEST3, BHLHE40, BIK, BNIP3L, C3, C9, CALCOCO1, CCNE1, CD2AP, CD44, CD99L2, CDCA4, CDK1, CDK14, CHPT1, CLEC10A, COBLL1, CPOX, CSDE1, CSNK1E, CTBP2, CTHRC1, CXCR6, CYGB, CYTH3, DAB2, DVL2, EIF2B2, ELAVL4, EZR, FAAH, FAM170B, FMO3, FRRS1, FST, GARNL3, GOLGA4, GSTM1, H1-0, HABP2, HHEX, HLA-A, HLA-DPA1, HMG20A, HPD, HSD11B1, HSPA4, ID3, IL1A, IL1RN, KLRB1, KPNB1, LAD1, LCN2, LIPG, LMNA, LRP6, MACROH2A2, MAD2L1, MARCKSL1, MT3, MTHFD1L, NAT8, NAV3, NECTIN2, NKG7, NRG2, NRG4, OGG1, OTC, PAG1, PGGT1B, PHGDH, PIGB, PIK3C2G, PIK3R1, PLAU, PNPLA7, PODXL, PON1, POT1, PPARGC1A, PPM1A, PPT1, PRAG1, PRMT7, RAN, RANGRF, RAPGEF2, RBM3, RDH11, RELN, RHBG, RORA, RPLP2, RPS8, RXRG, SARDH, SCD, SCEL, SCN8A, SDHB, SERPINA3, SERPINB8, SERPINC1, SI, SLC16A11, SLC17A3, SLC1A2, SLC9C1, SMC6, SNRPB, SNX2, SPINK2, SSR4, ST3GAL6, STAT1, SYTL4, TAT, TGFBR1, TLE5, TMEM106C, TNFSF10, TOX, TPX2, TRIB2, TRPV6, TST, TTYH3, TUBB2B, TUFT1, UBD, UCP2, UQCRB, VIM, WDR54, WNT4, XAGE5, YIPF1, ZFP36L1, ZNF384, ZNF652, ZNF862

Column: NIHMS74480-supplement-Supplementary_Dataset_2.xlsx-S1_Gene_signatures_List-Unnamed_5; NIHMS74480-supplement-Supplementary_Dataset_3.xlsx-S1_Gene_sets_full_List-Unnamed_5
Caption: lines and their corresponding parental tissues against 159 published cancer gene-sets (Fig. 3d and **Supplementary Datasets 2**)
Genes (155): ABCB1, ABCG5, ACAA1, ACP5, ADAMTS17, ADD3, AGO2, AGPAT2, AHR, AKAP17A, AKR1E2, ALDH3A2, AMFR, APOB, AQP9, ATF5, AURKA, BACE2, BAZ2A, BNIP3, C1GALT1C1, CBR1, CCNC, CCNE1, CD37, CDC50B, CDO1, CELF2, CIDEB, COL4A1, CORO2A, CPOX, CPT2, CRY1, CXCL1, CXCL8, CYP2A6, CYP39A1, CYP3A7, CYP7B1, DAB1, DENR, DEPDC1B, DHRS1, DPP4, DRAP1, EGR1, EHD4, ENO2, EVI2A, FADS3, FAM24B, FGL1, FMO4, GAS1, GNL3, GRHL2, GSTT1, H2AC14, HAL, HELLS, HLF, HMMR, HOXC6, HSPA1A, IL1B, IL6R, KLC1, KLF9, KPNA4, KRT20, KRT4, KRT81, LMO7, LRP1, MAP4K1, MFSD2A, MGST2, MRPL42, MT2A, MTARC1, MYH1, MYL6, NR1H4, NR4A1, OAS2, OIP5, PDK1, PEMT, PIGC, PNLIPRP1, PPL, PPP3CA, PRKAB1, PRKCI, PTGDS, PTH1R, RABGAP1L, RASSF5, RGS2, ROCK2, RPL12, RPN2, RPS19, RPS5, RRAS2, RRN3, S100A6, SARDH, SCLY, SCP2, SEC11C, SELENOP, SEPHS1, SERPINB5, SFPQ, SFTA2, SHMT2, SLC25A36, SLC41A3, SLFN12, SMURF1, SOCS1, SPHKAP, ST6GALNAC1, SULT1E1, SYNGR2, SYNJ2, TAX1BP3, TBC1D3B, TBCE, TCF7L1, TEF, TFR2, TGFB1, TGIF1, TLR1, TM4SF4, TMEM97, TNFAIP3, TPD52L2, TRIM24, TSLP, TST, UBA2, UBE2A, UGCG, USP1, VAPB, VDAC2, XYLT2, ZGPAT, ZMAT3, ZNF180, ZNF687

Column: NIHMS74480-supplement-Supplementary_Dataset_2.xlsx-S1_Gene_signatures_List-Unnamed_6; NIHMS74480-supplement-Supplementary_Dataset_3.xlsx-S1_Gene_sets_full_List-Unnamed_6
Caption: lines and their corresponding parental tissues against 159 published cancer gene-sets (Fig. 3d and **Supplementary Datasets 2**)
Genes (153): ABHD1, ACSM5, ADGRG1, AKAP10, AKR1B10, ALDH1A1, ALDH1L1, ALPK3, ANGPTL4, ANK2, ANLN, ARL4C, ARRB1, ASNS, ATOX1, BAX, BHMT2, C14orf93, C17orf78, C1S, CA3, CCL5, CCND2, CDK1, COL1A2, CP, CPD, CPE, CPT2, CRISPLD2, CTBS, CTNNA1, CUX2, CXCL1, CYB5B, CYP2E1, CYP2F1, CYP3A5, CYP8B1, DBN1, DBP, DNASE1L3, DOK1, DUSP3, DUT, DYNC1H1, EGFR, EIF3M, ENPP3, EPHX1, EZR, F13A1, FAM120A, FDCSP, FMO3, FZD5, GALK1, GCKR, GLRX2, GMNN, GOT1, GSTA3, H1-2, H2AC12, H4C6, HDAC2, HLTF, HMGCS1, HNRNPA1, HOXB4, HOXC6, HS6ST2, HSDL2, IL12A, IL5, INAVA, IQGAP1, JUND, KCNJ4, KCNK1, KHK, KRT19, LGALS9, LONP1, LPL, LRP6, LRRC1, MAFB, MAPK6, MASP2, ME1, MID1IP1, MITF, MPDU1, MYADM, NR4A1, ORM1, PDGFC, PDZK1, PIGC, PRKCE, PROM1, PRPH2, PSME4, PTGR1, QPCT, QPCTL, RAB27A, RAB30, RAB4A, RARRES1, RB1, RBP5, RCN2, RGPD8, RGS5, ROGDI, RPL17, RPS6KA2, RUNX2, SALL1, SCML2, SDC4, SELENOM, SERPINB5, SERPINE1, SF3B6, SLC15A1, SLC22A1, SLC22A10, SLC25A36, SLC2A6, SLC7A2, SMAD2, SPINK1, SPRR1A, SRPX, ST3GAL6, STARD5, STC2, SYTL4, TAPBP, THBS1, TMEM176B, TP53INP2, TUBB6, UAP1, USF2, VIL1, XIAP, XPA, ZBTB18, ZEB1

Column: NIHMS74480-supplement-Supplementary_Dataset_2.xlsx-S1_Gene_signatures_List-Unnamed_7; NIHMS74480-supplement-Supplementary_Dataset_3.xlsx-S1_Gene_sets_full_List-Unnamed_7
Caption: lines and their corresponding parental tissues against 159 published cancer gene-sets (Fig. 3d and **Supplementary Datasets 2**)
Genes (151): A1CF, ABCC5, AHCY, ALAS1, ALCAM, ALDH1A1, AMN, ANLN, ANTXR1, ANXA5, AP1B1, APOA4, APOC2, AQP11, AQP9, ASPH, ATP6V1E1, BCLAF1, BDH1, BDKRB1, BMI1, CARMIL1, CBFA2T3, CCDC90B, CCL16, CCND2, CD24, CD244, CD247, CD63, CDH13, CELF2, CERS6, CHAMP1, CPE, CPN2, CRYAB, CYP2A7, CYP4A11, DAO, DCXR, DDOST, DGAT2, DICER1, DLG3, DLGAP5, DSC3, DSG2, E2F5, EIF2S3, EPHA2, EPRS1, ESR1, ETS2, FASTKD3, FERMT2, FYB1, G6PC1, GALK1, GALNT14, GGA3, GOT1, GPX2, GSDME, HLA-DPB1, HLA-DRA, HMMR, IDO2, IL2, IL4R, INSIG1, ISG15, JHY, KITLG, KLHL7, KRT13, LGALS9, LMCD1, LYSMD2, LYST, MAP1B, MECR, MFAP3, MFAP4, MLLT11, MLXIPL, MLYCD, MSRB3, MTTP, NARS2, NAT8, NGFR, NR1D2, NR1I2, NSDHL, NSUN2, NTAN1, OASL, PFN2, PIK3R1, PIM2, PMS1, PPIAL4A, PRCP, PRODH, PRODH2, PROM2, PSME1, PTGDS, PTGIR, PTPN11, PTPN18, RAC2, RAMP3, RPS6KA6, RUNDC3B, SEL1L3, SEPHS2, SGK1, SIX1, SLC13A3, SLC20A1, SLC25A20, SMARCD3, SMYD2, SNRPA1, SNRPG, SOX4, SOX9, SPP1, SQLE, STAT1, SUZ12, SYT11, TBC1D9, TGFA, TIMM17A, TLE1, TMEM11, TNPO1, TRIM15, TRIM2, TRIM25, TRIM31, TRIM8, TUG1, TXNDC9, UAP1L1, VCAN, VPS35, WNT16

Column: NIHMS74480-supplement-Supplementary_Dataset_2.xlsx-S1_Gene_signatures_List-Unnamed_8; NIHMS74480-supplement-Supplementary_Dataset_3.xlsx-S1_Gene_sets_full_List-Unnamed_8
Caption: lines and their corresponding parental tissues against 159 published cancer gene-sets (Fig. 3d and **Supplementary Datasets 2**)
Genes (150): ACAA2, ACO1, ACTG1, ADGRB3, ADGRE1, AFM, AFP, ALDH6A1, ALDH9A1, APC, APOC1, APOC4, ARHGAP24, ARPC2, ASPSCR1, ATXN2L, BCL2A1, BEX1, BORA, CA2, CA5A, CAMKK2, CASP6, CCL21, CCN2, CCNB2, CD276, CEBPA, CENPK, CES1, COIL, COLEC12, CPA3, CRY1, DAZAP2, DDX17, DUSP12, DVL2, DYNLL1, EFNA4, EMC8, ESR1, EZHIP, F11, F11R, FAM13A, FBXW2, FGD6, FST, FZD2, FZD4, FZD7, G3BP2, GADD45B, GGT5, GPR37, GSTM5, HHAT, HIPK1, HLA-C, HLF, HMGCR, HSD17B11, HSD17B2, HSPE1, IFI6, IGF2R, IGFBP1, IGSF1, IL15, IL1RAP, ITIH5, KNG1, LAMA2, LAMA3, LGALS1, LURAP1L, MAF, MAGEH1, MAT2A, MEF2C, MEIS2, MLLT10, MRPL39, NETO2, NFATC1, NSMCE3, NUP210L, OTUD7A, PAGE4, PALMD, PBX3, PCNA, PCOLCE, PELI1, PHACTR2, PKMYT1, PLAUR, PLG, POLR3H, POR, PRODH2, PTGS2, PTH1R, PUF60, RCL1, ROCK1, RPL6, RPS14, RRM1, RTP3, RWDD1, SDC2, SEMA4G, SERINC1, SGSM3, SHCBP1, SKA2, SLC16A1, SLC16A2, SLC16A3, SLC20A1, SLC24A3, SLC25A15, SLC25A20, SLC38A1, SLCO2A1, SPON2, STK32B, TADA2A, TAF12, TBC1D13, TBC1D8, TCP1, TFB2M, TIA1, TIGD2, TIMM29, TMPRSS6, TNF, TNNI2, TP53BP2, TRIB2, USP18, VPS72, VTCN1, ZNF644, ZSCAN12, ZSCAN21, ZYX

Column: NIHMS74480-supplement-Supplementary_Dataset_2.xlsx-S1_Gene_signatures_List-Unnamed_9; NIHMS74480-supplement-Supplementary_Dataset_3.xlsx-S1_Gene_sets_full_List-Unnamed_9
Caption: lines and their corresponding parental tissues against 159 published cancer gene-sets (Fig. 3d and **Supplementary Datasets 2**)
Genes (149): ABCD2, ABCG1, ACOT1, ACSM2A, ACYP2, ADH6, ADM, AK1, ANKRD10, ANXA2, APCS, ARID4A, ATF6B, AXIN1, BCL3, BICDL2, C6, C6orf120, CADM1, CAPN6, CASC3, CCND1, CDC7, CDCP1, CDH3, CENPE, CFH, CIDEB, CLDN7, CMTM6, CNPY2, COL18A1, CPSF6, CSRNP1, CTNNBIP1, CTRC, CTSS, CXCL1, DACT1, DCAF8, DDIT4, DENND5B, DYNLT1, ELANE, ELL2, ERN2, EXD3, FAS, FGB, FGL2, FMO4, FOLH1, FST, GABARAPL1, GLUL, GNMT, GORASP2, GPR183, GSTM4, HADH, HAL, HAO1, HGD, HLA-DRA, HPD, HPGD, HPS5, HSD11B1, ICOSLG, IDNK, IFNG, ILF2, IMPA1, ITPR1, JAGN1, KPNA2, KRT19, LAMA5, LCLAT1, LDHC, LOXL2, LPGAT1, LY6D, MAGEA9, MAPRE1, MGA, MINDY3, MKI67, MNDA, MRPL44, MSI2, MTMR10, MUC20, NAP1L1, NEDD8, NIBAN1, ODAM, PIDD1, PIK3C3, PLAU, PLEKHF2, PLPP4, POGZ, POLE2, PPFIBP2, PPIB, PPM1K, PPP1R3C, PQBP1, PRCC, PRKCD, PRNP, PRODH2, PROX1, R3HDM1, RAB1A, RBP1, RCN1, REG3A, RGS2, RPL28, SALL1, SDS, SH3TC1, SLC12A8, SLC6A2, SOD1, SORD, SPTAN1, SRGN, SRP72, ST7, STK25, TBC1D22A, TES, TGFB1, TGFBR2, TPR, TTC3, TUBB2A, UAP1L1, VASP, VNN1, VTN, WDR64, YES1, ZER1, ZNF337, ZNF35

Column: NIHMS74480-supplement-Supplementary_Dataset_2.xlsx-S1_Gene_signatures_List-Unnamed_10; NIHMS74480-supplement-Supplementary_Dataset_3.xlsx-S1_Gene_sets_full_List-Unnamed_10
Caption: lines and their corresponding parental tissues against 159 published cancer gene-sets (Fig. 3d and **Supplementary Datasets 2**)
Genes (142): ABHD6, ACSL3, ACSL4, ACTB, ADGRF1, ADH4, AKAP11, ALDH1L1, ALDOC, ARHGDIB, ARPP19, ASAP1, ATG5, AXIN2, BAAT, BMAL1, C2orf76, CA5A, CAP1, CAPG, CDCA2, CDK13, CDKN1A, CLTRN, CNGA1, COPS5, CSTB, CTH, DEFB1, DLGAP5, DMBT1, DMD, DNAJC8, DRAM1, DTNA, ECT2, EIF3B, EIF3K, EMD, FN3KRP, FOXA3, GADD45A, GPC3, H2BC12, HGFAC, HLA-DQA1, HMGN4, HMOX2, HNRNPA0, IER3, IFI30, IL10, ILF2, ILRUN, ISG20L2, ITGA5, ITIH2, KIF2C, KIFAP3, KLHDC2, KMT5A, KRT17, KRT19, KRT8, LAPTM4B, LAPTM5, LARP6, LHX9, LOX, MAFF, MAN2A1, MFSD2A, MMP7, MMP9, MSMO1, MT1F, NAP1L1, NAT8, NCK2, NINJ1, NOL7, NR2F1, NT5C, NXF1, ORM1, PAH, PALMD, PARD3, PCBP2, PCBP3, PCYOX1, PDE2A, PEG3, PITX1, PNLIPRP1, POLR2K, PRKAA1, PRKCB, PSMD2, PSME3IP1, PTEN, QDPR, RARG, RBM17, REG3A, RGS16, RHOC, RIOK1, RPL13A, RPS6KA5, RRBP1, RTN4, RYR1, S100A11, S100A13, SDC4, SERPINH1, SINHCAF, SLAMF8, SLC13A1, SLC35D1, SLCO2B1, SMAD3, SP4, SPINK1, SPRR3, TCEAL1, TGS1, TNC, TNFRSF12A, TRAFD1, TRIM22, TRIM35, UAP1L1, UBE2K, VSX2, VWF, WNT1, WNT2, WNT6, ZNF281, ZNF76

Column: NIHMS74480-supplement-Supplementary_Dataset_2.xlsx-S1_Gene_signatures_List-Unnamed_11; NIHMS74480-supplement-Supplementary_Dataset_3.xlsx-S1_Gene_sets_full_List-Unnamed_11
Caption: lines and their corresponding parental tissues against 159 published cancer gene-sets (Fig. 3d and **Supplementary Datasets 2**)
Genes (147): A2M, AARS1, ADAMTS2, ADH5, AFM, AFP, AHCY, ANXA3, ANXA7, APCS, APOC1, ARNT2, ASNS, BAZ1B, BCAP31, BCL9, BRD3, BUB1, C1orf74, CALM1, CAMK2A, CARD6, CCNA2, CD53, CD63, CD8A, CDC14B, CDC42SE1, CDK1, CDO1, CEACAM6, CENPE, CES1, CLDN2, CNBP, CSAD, CTRC, CXXC1, CYBA, CYFIP2, CYP1A2, CYP2F1, CYP7B1, DUSP23, EGLN3, EIF3K, ELAPOR1, ETNK2, ETS2, FABP2, FAM181B, FCGR2B, FEN1, FGFBP1, FGFR1, FOS, FOXM1, FSTL1, G6PC1, GK, GPLD1, GRAMD4, GSTZ1, GYPC, HIF1A, HSD17B10, HSPA5, HSPH1, ICAM1, IFFO1, IFRD1, IGFBP1, IGSF11, IL4, KCNJ8, KIF5B, KITLG, LAMA3, LRRC59, LXN, LY6D, MAOB, MAP2K2, MARVELD2, MCM10, MCM6, ME1, MET, MFF, MKNK2, MOAP1, MPP1, MXRA8, MYF5, MYO1B, NFATC3, NLRP11, NMT1, NQO1, NR1H3, NUCKS1, NUP205, OSBPL1A, OSBPL9, PAM, PEG10, PFDN6, PGRMC1, PLAT, POLR3K, POU2AF1, PRKX, QDPR, RACGAP1, REL, RFC4, RPS13, RRM2, SACK1H, SATB2, SEMA3C, SERPINB8, SLC26A8, SLC39A1, SMIM14, SPARCL1, SPINT1, SSB, SSR3, SYT12, TAF4B, TCF7, TERF2IP, TFF3, THBS4, TMX1, TPR, TRIB3, TUSC2, U2AF2, UFD1, UGDH, UGT1A8, UGT2B4, VIM, ZKSCAN3, ZMAT3

Column: NIHMS74480-supplement-Supplementary_Dataset_2.xlsx-S1_Gene_signatures_List-Unnamed_12; NIHMS74480-supplement-Supplementary_Dataset_3.xlsx-S1_Gene_sets_full_List-Unnamed_12
Caption: lines and their corresponding parental tissues against 159 published cancer gene-sets (Fig. 3d and **Supplementary Datasets 2**)
Genes (146): AACS, ABCB11, ACACA, ACSL1, ADH1A, ADH6, AKT3, ALB, ANXA3, APCS, ARHGEF39, ASGR1, ATP5F1D, ATP5IF1, AXIN1, BAAT, BGLAP, BRD7, C7, C8A, CAPRIN1, CASP1, CD3D, CD63, CDH1, CFH, CHERP, CLNS1A, COX7A1, CP, CROT, CSF1, CST3, CXXC4, DAPK1, DDR1, DRAM1, DYNC1I1, DYNLRB1, EBF3, EFNB1, ELF3, ENO3, EOLA1, EPHA1, ESCO2, ETS2, F11, FAH, FBL, FBXO21, FKTN, FLOT1, FZD3, FZD7, GABARAPL1, GADD45A, GHR, GOLT1A, GRK4, GSTA2, GSTA3, HAL, HLA-DQA1, HMGCS2, HSD3B1, HSPG2, IFI44, IGFL2, KMO, KRT4, KRT7, KRT8, LAPTM4B, LCAT, LGMN, LSM4, LYZ, MACROD1, MCM6, MED1, MMP9, MSTO1, MT1B, MT2A, MTMR2, N4BP2L1, NAV3, NR1H3, NR5A1, P4HTM, PDGFD, PDGFRA, PEG3, PER2, PFKP, PIAS1, PLCE1, PMEPA1, PMVK, POU5F1, PPIC, PROM1, PRY2, PTGES3, PUF60, RAB25, RAD51B, RAPGEF4, RB1CC1, RETSAT, RNF103, RPAP1, RPL10A, RPL7A, RTN3, SAC3D1, SAMM50, SBSPON, SIX4, SLC16A3, SLC22A3, SLC25A5, SMARCC1, SNAI1, SNED1, SORBS2, SPIRE1, SULT1E1, TBX3, TDO2, TFPI, TGFBR3, THBS2, TM4SF4, TM4SF5, TMEM106B, TPD52L2, TRIB2, TRIM33, UMPS, UNKL, UPP1, USP15, XDH, YIPF3

Column: NIHMS74480-supplement-Supplementary_Dataset_2.xlsx-S1_Gene_signatures_List-Unnamed_13; NIHMS74480-supplement-Supplementary_Dataset_3.xlsx-S1_Gene_sets_full_List-Unnamed_13
Caption: lines and their corresponding parental tissues against 159 published cancer gene-sets (Fig. 3d and **Supplementary Datasets 2**)
Genes (140): ABCD3, ACOT2, ACTG1, ACVRL1, ADM, ADNP, ADSS1, AGR2, AKR1C3, ALDH8A1, AMPD3, ANKRD1, APLNR, APOC2, ARHGAP12, BAMBI, BIRC5, CA5A, CALB1, CBR1, CCL14, CCN1, CCND1, CD5L, CDH1, CEACAM6, CEP192, CHCHD7, CHEK1, CHKA, CKLF, CLTRN, CLUL1, CSAG3, CTHRC1, CTSA, CTSB, CXADR, CYP39A1, CYP7A1, DAAM1, DARS2, DBI, DDC, DPYD, ELOVL7, EPHX1, EPYC, ERBIN, FAM13A, FDPS, FERMT2, FKBP11, FOXJ2, FOXN3, FRAT2, FZD2, G6PC1, GCNT4, GOLGA3, GSDMB, HES1, HES6, HID1, HK2, HLA-DRA, HMG20B, HMGA1, HPD, HPX, HSD17B6, IER3, IGBP1, IGF2, KCNK10, KCNT2, KHK, LAMB1, LDLRAD3, LIPC, LTC4S, MAPK12, MCM3, MFAP3, MFGE8, MPHOSPH6, MRM1, MRPL24, MSH2, MSI2, NAMPT, NCAPG, NCF4, NEDD4, NETO2, NLRP3, NR1I2, NTF3, PAQR7, PDLIM5, PHF20, PIN1, PINK1, PLA2G12B, PLAT, POGK, POLD4, PON3, PRG2, PRKCD, PSIP1, PTGDS, PTGER4, RAB14, RCL1, RHOB, RPL10A, RPL19, RPN2, RPS3, RRP1B, S100A2, SELENBP1, SLC16A11, SLC22A31, SLC22A4, SLC27A2, SMURF2, SPHK1, SPON2, SREK1IP1, TRIM22, UBE2L6, USP14, VIM, VLDLR, WASHC5, WNT8B, WSB2, ZNF672
